Gene lists read by software from the paper's tables and supplementary files (Rummagene). Names were converted to human gene symbols, whatever the organism studied; row order is not kept.

Genes (12): CCL27, CCL7, CSF1, CXCL9, HGF, ICAM1, IL18, IL3, KITLG, LIF, MIF, TNFSF10
Column: v1.xml-Table_1-Cytokine

Paper: PMC3674577
